Source: Rummagene, which extracts columns of genes from supplementary tables. Genes are given as human symbols even where the study used another organism, and not in the table's order.

Genes (1450): SMC3 SEPHS2 ZNF292 NCAPG VPS72 SLAMF7 PPP2R2D NYAP1 NCOA6 CCT6A PKIA CSF1R NRIP2 STMN4 TNFSF12-TNFSF13 PSIP1 RPL11 RNF111 NOLC1 MRPS34 MMS22L PCDHA6 LCAT MFRP NSRP1 RPL36A-HNRNPH2 ANAPC4 GCN1 RING1 TEDC2 OR5K3 EIF2B4 POLR1G TRMT10C USP8 SPDL1 BMS1 PHF14 YES1 PSMD4 SYMPK RIOK1 ZNF90 SPG7 PSMB3 CDK5RAP2 KRTAP12-2 RPS20 DCAF10 COASY FDXACB1 ZNF560 SLC16A1 SERPINB7 POT1 PDCL TBL2 CPAP ZNF236 ABCB7 TAF2 RBMX SMN2 LSM5 NELFA SHKBP1 PPP1R37 C9orf57 SEC13 CORO1C FASTK PRAME MATCAP1 KIF1A HOXB8 COPG1 VPS29 ZC3H10 TTK RCL1 RSKR EIF4G2 ARL2 BCL7C GEMIN4 SPATA31F1 DNAJC6 BRCC3 AATF LMBRD2 NADK2 SIRT6 SF1 FILIP1 INTS8 MLLT6 POLR1F IMP4 TREX2 SLC2A2 CEND1 ERMP1 PSMD1 UBD KCTD14 RLN1 MRPS12 RABGGTB MCM10 AVEN CASKIN2 CIT GAR1 LSM11 SASS6 CCDC174 BMPR1A SLC44A2 DCTN4 UTP11 PSMD7 SENP6 CPOX CCDC51 RNF103-CHMP3 NDUFA12 GPNMB HNRNPL POMP METTL15 SKA2 POLD2 TRAPPC3L NUFIP2 ARPC5L PSMA4 DDX23 KIF20B DNASE1 ZNF787 WSB2 METTL14 CILP2 CRY1 LANCL3 RPF1 YTHDF2 ZPR1 PSMB2 XPO1 PSMA5 PRRC2A TUFM SFMBT1 CRIP3 KALRN TXNDC12 SLC7A10 CDK7 CCBE1 MAT2A SPDEF RRS1 COPZ1 WDR24 SF3A1 GFAP PRAF2 HIRA CAND1 LARS2 SPC25 PRPF8 SLC7A4 TMEM38B DCAF13 DIS3 INTS3 DCAF7 EPHA2 RARS1 ADAMTS16 MEAF6 PICK1 OAZ3 TRPV5 GABRP GMNN ANGPTL1 COPB1 HSD17B10 MFSD1 CD40LG BLM SEC31B PUSL1 EIF2B5 FAM50A MCRIP1 HSPA9 NDUFA6 MYT1 PFDN2 TIMM44 DROSHA PAF1 PRELID3B MUC20 PDCD7 MAD2L1 AKR1B10 BARD1 HOXB13 SDF2L1 TFG PGS1 CENPE NEK4 TMEM192 RBM14-RBM4 ATP6AP1 RPL17 KLK1 MTX2 WDR75 AP2S1 SNRPF IFI6 PROK1 OGT CEP295 POLL ATR PRP4K BOLA3 IST1 VEZF1 LIAS SMARCA5 CASP8AP2 SPAG9 MRPL18 MDM2 NRF1 NDUFAF6 NPAT MGAT1 BCS1L ASRGL1 MED24 PPIE NFIC C14orf132 WDR5 ZNF148 FAF2 DCTN3 RFT1 PSMC1 RPA2 NOC3L RBM42 MRPL10 HYOU1 ADSL ZFYVE1 MED28 EIF2S1 TOMM22 YME1L1 CLSPN MCM6 RPL38 TRIML1 AZU1 HSPA4 TTC1 PNMA8B ERAS MRPS33 SMC4 FCAMR RNF7 ZNF574 ANAPC5 RASAL2 MED14 CCDC107 SEC63 IARS2 BCLAF1 PWP2 IL17F FBP2 TMEM229B CUTC SAE1 AQR UPF2 GPATCH3 MRPL11 GPKOW PSMC2 SLC43A1 TAF10 CCT4 NUP54 CTC1 NUP43 CXXC1 UBE2S SPDYA NRCAM EXOSC5 TMSB10 COX4I1 BGLAP ELN CCDC7 OAS1 DPH1 TMEM59 CMC4 DMAC1 ANXA2 HUWE1 RPLP1 PTGES3 SREBF1 EIF3CL POLA2 VARS2 WAPL SNRK MRPL33 HMGCS1 APOH PRPF4 DPH2 PLK1 KBTBD3 SS18 SEC23B DMAP1 TAF1B CARF VPS13D SCAF1 MRPS6 PSMD8 LIM2 AIP STAG2 OR9Q1 MT1E RRM1 DNA2 CNOT1 ZNF184 GINS4 PCED1B DHX30 DPY30 RBM22 TEX38 H2AC14 HCCS MARCKSL1 NEDD8 TRAF3IP3 PPP1R15B SP3 CCDC157 ATP7A KRTAP19-1 GSPT1 RTKN SNRNP27 SON ANK1 GFER TRNAU1AP RRM2 CENPL SLC9A1 ABCE1 FBXO5 ADM5 NDUFB8 CCDC22 UBR4 TSGA10IP PRPF39 RPL27A RBM4 CCDC116 MED21 TTC6 UTP14A STIL LSM6 NSD1 TBC1D31 WDR33 NUCLEOLIN MBD2 C1D SLC17A1 TUBGCP5 WWP2 TM2D1 EIF3H DHDDS PTTG1 TLCD3A RBM14 TMEM168 DNTTIP2 ALAD CYTIP NMD3 MRPS14 BMP7 SMG5 C11orf42 PRIM1 KIF2C ATP2B2 TTI1 ILF2 WDR43 DNAJC8 DHX16 C1orf162 KRT20 YRDC TEX44 CYP4F11 FBXL18 MAB21L2 NDUFB4 DSG4 SPINT1 CDK4 LSM10 PRR14L ALDH18A1 HAUS3 MRPL16 UQCRB SMC1A CKAP5 PLRG1 GEMIN5 PKD2L2 LDLR TAF5 NVL AK3 TFAP2C MCM2 GRSF1 EIF4G3 ERH MFAP1 TUBGCP4 SUPT5H TCOF1 SLC5A3 TTI2 CLNS1A ZNF610 OXA1L STT3B ZNF84 ANP32B EED NFS1 CSTF1 CCDC178 AKTIP PPP2CA SLC38A9 F12 NF2 TSPO2 PRIMA1 RPL24 E4F1 CTPS1 POLG2 POLR3C SMARCE1 ATP5MF PGLS TRAPPC13 CENATAC TAF8 GRWD1 HNRNPUL1 ZBED8 POLE HIC2 DNASE1L1 CDK2 PMP22 PTPMT1 MRPL51 CLPTM1L MRPS21 OR13G1 FUBP1 NDUFA9 PSMA1 TRIM69 TMEM126A STK32C PPP1CC SDAD1 HOXD3 DUSP8 NHP2 OR7G2 MLLT10 CUL2 MTCL2 MAST1 HGFAC HMG20A LAMA4 MICOS10 RPL23A HAUS2 PMF1 KDM1A PSMD11 CDC27 PLCB1 LAMTOR1 PNPT1 SRSF7 SPICE1 HACD2 AKT1 BPIFB1 SLC43A2 TBCE MED19 BMP2 SLC30A9 CCNH CARS1 POLR2B RASEF CDADC1 ELOA2 METTL22 TP53AIP1 BEST1 SCGB1D1 RPL37A PEX6 VPS16 WDR3 MRPS31 RPGRIP1 PPP1R12A PPP1R35 AANAT NECAB3 YTHDC1 RAD51 AARS2 CAD ZBTB20 PMF1-BGLAP FLVCR1 SLC14A2 WDHD1 AP3S2 ENY2 EEF1G FOXA1 UGDH KCTD10 THOC2 PRKAG2 MRPL39 TAS2R1 HAUS4 SPON2 WDTC1 KIF11 REV1 PHF23 VPS36 UROD TPX2 SCFD1 NUP160 CHTF8 LCE1E AP1S1 TNFSF12 INSL4 ATP5ME CCDC86 CD200R1 RPL14 NFKBIB RPSA GTF2F1 TRIP13 HAUS5 NSMAF RBM47 UTP3 CCT2 NDFIP1 DNAJC19 RAD51C TIAL1 PRRC1 SETD3 RARA GRM4 DLGAP5 PRIM2 REG4 PCBP1 COPB2 SLC9A4 CASD1 TMEM121 FKBP4 XAB2 MRPS30 CAV1 GNRHR TSFM ESPL1 CDC20 MRPL52 ARRDC3 IQCF5 GJB2 RPS11 ASPM NOP2 KCNJ9 MPZL1 NSMCE4A PAM16 CDC5L CRCP GRHL2 EIF3J CLPB NTNG2 ZBTB7B ATP5F1E TFRC MRPL35 IMP3 USP42 KRCC1 GPR162 DHX9 NOPCHAP1 DNAJB12 SERPINB9 NAPG CCSAP HAO2 PIM2 ZNF207 FAP MEN1 UTP6 UPF1 UNC45A NCAPG2 TGM1 IGFL2 MFN1 TICRR CIMAP1C TWIST1 CHST15 CEP135 LONP1 CENPC LMO4 DSN1 RFC3 NUDT21 MUC2 DAZAP1 ATP5MJ RPS9 IMMT BRSK1 KIF23 SLC17A9 MFAP3 FARSB IFT80 WDR70 APOF RSRC2 TIMELESS MYBBP1A KANSL3 ESYT1 SOD1 HDAC2 DHX35 RNF26 GNRH1 RFC4 CD244 POLR2E AURKB MTRES1 GNL3L AURKA RPL19 POLR2M SIGLEC7 PHB1 NMUR2 SPATA17 EIF4A3 FARSA TBC1D8 COX11 SPART LAMTOR5 AP3M1 RBM8A TOP2A TRIM73 BDP1 RINT1 MRPS24 NBAS CADM4 POLR1B WDR12 PPP2R1A ACTR8 ECT2 NEDD1 MTX1 STN1 NCKAP1 RIBC1 VWA1 CENPV RSF1 CUL1 UTP20 BACC1 FUT2 FCF1 H4C12 GINS1 STYX CEP350 SEC61A1 DDX56 RPL6 VCP KRTAP13-1 LSM7 C4BPB DHX37 MCUR1 CBLL1 TRAPPC10 TRIP10 RPL10 SLC36A2 MRPL13 H1-5 KRTAP4-3 RPS27A HNRNPC DKC1 UBE2L3 UBA6 MRPS17 CST7 MYB FBRSL1 CENPA IMMP1L SOHLH1 SPRR1A CSDE1 ERMARD B3GNT9 MRPS10 MFAP3L PABIR1 UPF3B IQCB1 DBR1 NDUFB6 NDUFB11 USP37 CDCA8 LAGE3 STIP1 TXNDC17 TTLL1 PLSCR4 FGF23 POLR1H RNF146 TOMM20L ZBTB16 INSL3 YARS1 YWHAG MIX23 PITX1 COLEC10 LETM1 CIMAP2 PPM1G HTRA2 MED12 WDR93 TSR2 LRMDA GTF2E1 RAD51D ABTB1 EIF3A SLC9A6 NEUROD4 RHOXF1 PPT1 TMEM68 PPWD1 TXLNA ZC3H8 SF3A2 SLC23A3 EIF2AK4 VPS39 SKA3 TMEM132C MRPL58 SRBD1 NUP205 TCERG1 OTOP1 KDF1 RPL7 HLA-DRB1 MRPL48 KATNA1 STRAP PDCD11 DDX39B ORMDL3 ZMAT5 PRB1 FOXK1 UBE2C LSM2 SBK2 SNRNP25 NEDD8-MDP1 SUPT6H RRP12 EP300 CPLANE2 HEATR1 SLC25A13 TAF1D MED8 SYNGR4 GBF1 DDX21 NUDC UBA52 RMP64 LRRC58 KRT33B DDX20 MRPL9 PRAMEF10 ZNF676 RPS29 EFTUD2 SNX24 SLC38A1 CEP192 RPL31 NXN TALDO1 INO80 EXOC2 DPF2 DAPK3 BLOC1S6 DCTN1 RPS5 AGPAT1 AEBP2 COX7A1 EIF4E UBA5 GALK2 MGRN1 DNAI2 RSPRY1 YEATS4 RPL15 PAQR4 DCAF4L1 CTSB CDIN1 NLGN1 GINS3 RSPH10B RAC3 FEZ1 RPS7 KMT2A CFLAR LUC7L2 RAD9B ACAP2 MEMO1 DARS1 INTS4 IGSF23 U2AF1 ARID1A RAD21 FZR1 COLEC11 PTER SLC7A6 COPA LGALS7 KRTAP19-8 PSMC6 RNF150 PTMS ZIC4 RAD52 LRR1 SLCO1B3 WEE1 RUVBL1 EIF3E TTC27 EIF2B2 SURF6 UCN3 SNRPB2 SUGT1 PIP4K2C ARCN1 MFF ZNF830 EIF5A CYB5B FIP1L1 CDK12 ADIPOR1 TEX10 GPR153 ODF2 EIF6 ANKRD30B SSX2IP TBX3 PGAM1 TIPIN DIO1 NSFL1C VPS54 UFL1 TUBGCP3 DHX15 SSBP1 MRPS35 SDHC DBT DUT ZNF559-ZNF177 SUV39H1 LRPPRC REDIC1 FTSJ3 CNFN PARL KIF4A RIN2 NFU1 MDM4 PROX2 BOD1L1 CENPM THOC5 COPE FBL NIP7 CENPT DHX8 SGPP2 RPL7A EPC1 SLC16A10 ATP5PO PHLPP1 EXOSC2 ACTR6 CPSF1 HNF1B IL12RB2 UQCC1 DDX18 CCNB2 HMMR HAUS1 CDC23 EIF5B SKA1 RFLNA RBX1 PCNA GUSB MYC COPS6 BAHD1 KANSL1 LIG1 VBP1 PLK4 FNBP4 MIS18A ELOF1 MTBP WDR48 ATRX RAET1G OLFML3 SDHAF1 DYNC2LI1 ZNF695 DYNC1I2 PDE12 HJURP SMN1 RPS14 NPLOC4 BIRC5 MRPL1 ATP5F1C PHB2 TIMCC TAMM41 KAT8 TUBG1 HTR6 RPL27 TMEM135 BDKRB2 XRCC6 MAD2L1BP SOD2 RPP30 TOMM70 CHIA SSR2 PSMB1 SERF2 NACA ARHGAP29 CEP55 RBM10 COPS4 SYF2 RANGAP1 CCT7 ATP5MF-PTCD1 DCTN2 PYROXD1 AQP8 CLEC16A KRT85 PPTC7 GATA2 FNTA TUBA1B UBE2H POP5 CCDC43 SPANXB1 EIF3L MRPL36 CSTF3 ARID2 AAMP MED30 RCCD1 ANLN EMC2 ECSIT RBM12 FAM149B1 PCDH15 HAUS6 NT5C3A NFYC FDX2 ZAR1 EIF3G MTFMT NUP58 CTR9 RRP9 CHMP6 KDM3B ABHD10 THRB RPL34 EIF3M SRFBP1 DONSON GPC5 MRPL34 IL18RAP MTIF2 SSR3 INCENP GLUL DET1 PPCDC NOP58 F2RL1 PARVB ARMC7 ERCC2 ZCCHC9 ANKRD29 SLC38A12 CRLF3 NFYA MYBPH HNRNPA2B1 CPSF4 PTCD1 TMEM11 SNRPG HAPSTR1 ALG6 DPM3 PSMD14 YAE1 JAKMIP3 FAHD1 TMEM237 ACAD11 BUB3 RPS6 VPS37C NOL8 CENPK STXBP3 RPL8 NCAPD2 MAK16 CMTR1 MATCAP2 AGBL5 TRIOBP CHAMP1 RBM39 COL6A1 CFAP276 LUC7L3 ATP5F1A NUP93 MRPS15 NDUFB2 TAF1A ATXN10 CTDSPL2 SRSF3 TMEM214 SUPT20H TIMM50 COG8 HAUS7 PGD ENGASE EIF4E2 CPNE1 EPS8L1 SMAD4 PREB CAVIN2 NUP155 DDX46 NCAPH2 MRPL17 SOCS3 ELP4 RPS26 INHBE MED17 IGSF3 CA1 MRPL53 ODAD3 KDM2A SNRPD3 NRDE2 ISCA1 DYNLRB1 SERINC5 POLD1 ZRSR2 POLR2H FGFR2 POLR2A LTV1 ERCC6L MRPL22 SRP14 MIS18BP1 NCAPH OR4L1 OR2S2 SLC35F1 WDR55 INTS6 PHC3 WDR26 DNM2 PTPA RPL41 ACLY BMP4 ILDR2 UBP1 ACTL6A ALPK2 IDH3A ZC3H7A FMC1-LUC7L2 CCNC FAM124B ADAMTS3 GPR137C SEH1L RIOK2 GEMIN2 RCC1 NAA50 BPTF SHROOM1 BUB1B SLC7A1 ANKDD1B AHR ELOVL5 RPAP1 WDR62 JAML RNF114 POLE2 TBCC TENT5D SCO1 LRIF1 BEND4 MICOS10-NBL1 COG3 ADGRB2 CCND1 SAMM50 CTAGE1 ATG16L2 SP4 SRSF10 MRGBP HDAC8 RBBP4 CHEK1 RPS2 TRIB1 ATP5F1B TPRKB TFAM KCNQ5 AP2M1 HSD17B12 CCAR1 DNM1L NCAPD3 UBE2E3 BNIP1 MNAT1 TFB1M SRPK3 PSMB6 C1orf146 EIF3C POLN MYL11 KIF18A SAP18 LUZP2 FLAD1 COA4 SPECC1 CPE AFG3L2 STK4 LST1 C6orf118 PRKCE USP39 PPIL1 F9 KIAA1586 UTP4 TMEM45B KCNC3 MIEF1 CENPW EIF2B3 PFKFB3 ARID3A CCDC117 SNRPC TCP1 ZNF595 TRIAP1 MED1 BAP1 INTS2 GTPBP3 RGP1 KIF14 SNX15 CWC22 RASGEF1C MALSU1 SCD SNW1 BCL2L1 PSMD6 SH3TC2 CMC2 CELF1 SNUPN SNRNP70 TIMP4 PXDN HCAR3 RGS18 VIPR2 UBN1 MRPS18A LGALS7B YPEL5 SNAP23 TAF1 SPAG11B SMNDC1 HSPA5 OR5AU1 AR PGPEP1 C16orf86 PSMD12 BICRA SPC24 CCDC32 CTSH NUDCD3 MRPS9 DIMT1 TSPAN12 CENPI PSMC4 NDUFS4 SNRPD1 NUP62 NSMCE1 MZT1 GPD2 LRRC45 C2orf15 HAUS8 CDC16 MASTL HLA-DPA1 EIF3D UMPS COX7A2 CAPNS1 WBP11 TUBB FCHO2 FXN CLTC PGAP1 CHAF1B RSL1D1 FANCB VPS41 MDN1 AARS1 PDE6G HSCB INTS9 TEX47 RPL36A ROMO1 VARS1 RPL10A VMA22 RAB37 THOC1 TAF6L FGF1 RNF4 ZNHIT6 KTI12 SMU1 HIPK4 IL4R HDIP1 UBE2Q2 RPL9 RPL22L1 POLR2D RPL23 EXOC4
Column: 41467_2021_24919_MOESM4_ESM.xls-LNCaPi-screen_1472_genes-Gene
Caption: our previously described CRISPRi functional genomics platform10,11 in two mCRPC cell lines, LNCaP and C4**2**  Supplementary Data 2

Genes (36): FAM50A RBM4 MYT1 CMC4 TSR2 RBM8A ILF2 FLAD1 GINS4 POP5 RGP1 MDM2 ABCB7 ERCC6L FNTA ENGASE RPS20 NDUFB11 KIF4A LCE1E DKC1 HAUS7 HDAC8 CAND1 AR OR7G2 SLC25A13 LAGE3 MAK16 CCT2 MRPL10 MRPL13 KRTAP4-3 GFER PSMD4 TRIP13
Column: 41467_2021_24919_MOESM5_ESM.xls-Clinical_genomics_filtered_list-gene
Caption: the next four top-ranked hits were genes not previously associated with prostate cancer: KIF4A, MRPL1**3**  Supplementary Data 3

Genes (131): TREX2 TSR2 PRIM2 ATRX GRHL2 ZNF84 RFLNA SKA2 MFN1 TIAL1 MTCL2 PUSL1 BGLAP TGM1 VBP1 RMP64 CCDC51 SPDEF C2orf15 MDM4 CENPI CRLF3 FBRSL1 MLLT10 IFT80 AR PHC3 ATP5MJ PTGES3 TRIM69 WDR62 SMC1A THOC2 SNX15 SSX2IP HSPA4 COA4 MICOS10-NBL1 TAF1 POLR2A MRPS33 CFAP276 MED12 LRIF1 PKD2L2 CCDC116 ATP5MF-PTCD1 PRELID3B JAKMIP3 AVEN HOXB13 BLM POLR2M RBM10 FMC1-LUC7L2 LDLR F2RL1 DAZAP1 TFAP2C COX7A1 HSD17B10 RIBC1 COX7A2 LMO4 TTC6 DHX30 NDUFB11 CEP350 NUP58 DNA2 CDIN1 C16orf86 NRIP2 SLC43A1 DIO1 RBM14-RBM4 EIF2AK4 MRPL58 UTP14A RBM4 KIF4A MIX23 OXA1L HTRA2 POLN MLLT6 RAD9B MTX2 UTP4 MGRN1 CCSAP CEP295 ATP5PO PMF1-BGLAP DKC1 STAG2 MEAF6 WDR93 PPTC7 VPS72 HAUS7 UPF3B ESYT1 ABCB7 RBMX ATP5F1C CPNE1 CASP8AP2 ATP5MF BACC1 ATP5F1B HUWE1 RPL10 IST1 TM2D1 CDK12 HMMR SLC5A3 NDFIP1 NFU1 SLC16A1 ERCC6L TXNDC12 TEDC2 DNASE1L1 OGT ZPR1 GALK2 FKBP4 RBM12 BAHD1
Column: 41467_2021_24919_MOESM6_ESM.xls-1-LNCaPi_filtered_PICKLES-Gene
Caption: cancer-specific driver genes in our LNCaPi screen data. We first filtered our list of 1**4**  Supplementary Data 4

Genes (101): RFLNA CCDC116 SLC16A1 HOXB13 CFAP276 CEP350 UTP14A MRPL58 PPTC7 HTRA2 CASP8AP2 CCSAP DHX30 POLN BGLAP MLLT10 WDR93 MLLT6 TRIM69 ATP5MF-PTCD1 ATP5MJ MED12 SLC43A1 RBM14-RBM4 NUP58 FBRSL1 MGRN1 SKA2 SNX15 IFT80 MEAF6 NDUFB11 HMMR SSX2IP TGM1 IST1 MICOS10-NBL1 PHC3 TAF1 TREX2 RBM12 DNA2 AR CCDC51 PTGES3 UPF3B CRLF3 NDFIP1 FMC1-LUC7L2 ZNF84 SLC5A3 TM2D1 C2orf15 RAD9B DIO1 LRIF1 TXNDC12 AVEN FKBP4 F2RL1 DAZAP1 GALK2 BACC1 EIF2AK4 HSPA4 PRIM2 STAG2 PKD2L2 LDLR DNASE1L1 MTX2 GRHL2 ESYT1 MDM4 PUSL1 TTC6 LMO4 NFU1 BLM CPNE1 POLR2M WDR62 RIBC1 MIX23 CDIN1 TFAP2C JAKMIP3 CDK12 PMF1-BGLAP COX7A1 MFN1 TIAL1 MRPS33 NRIP2 SPDEF ATRX COX7A2 COA4 BAHD1 MTCL2 CEP295
Column: 41467_2021_24919_MOESM6_ESM.xls-2-LNCaPi_filteredPICKLES_DepMap-Gene
Caption: cancer-specific driver genes in our LNCaPi screen data. We first filtered our list of 1**4**  Supplementary Data 4

Genes (38): RBM12 DNA2 STAG2 SPDEF HTRA2 PHC3 SLC43A1 TAF1 CFAP276 WDR62 MDM4 SSX2IP PTGES3 LDLR POLR2M CDIN1 MRPL58 TXNDC12 RFLNA MLLT6 MTCL2 MEAF6 HOXB13 UPF3B GRHL2 LMO4 MED12 MICOS10-NBL1 IST1 SKA2 NRIP2 COX7A1 FKBP4 CDK12 TFAP2C AR SLC5A3 CEP350
Column: 41467_2021_24919_MOESM6_ESM.xls-3-1_2_nonprostate_CRISPRi-Gene
Caption: cancer-specific driver genes in our LNCaPi screen data. We first filtered our list of 1**4**  Supplementary Data 4

Genes (19): PTGES3 DNA2 MTCL2 CFAP276 SLC5A3 MLLT6 TAF1 HOXB13 HTRA2 MRPL58 MED12 RBM12 NRIP2 AR RFLNA SKA2 WDR62 FKBP4 UPF3B
Column: 41467_2021_24919_MOESM6_ESM.xls-4-1_2_3_Clinical_data_Mets-Gene
Caption: cancer-specific driver genes in our LNCaPi screen data. We first filtered our list of 1**4**  Supplementary Data 4

Paper: PMC8322386
